Paper: PMC6234840
Gene lists read by software from the paper's tables and supplementary files (Rummagene). Names were converted to human gene symbols, whatever the organism studied; row order is not kept.

Column: NIHMS1503937-supplement-3.xlsx-809_overlapping_genes-809_genes_translationally_reduced_and_overlapped_with_METTL3_PAR-CLIP
Caption: patient specific and commonly m6A-modified mRNAs in lung cancer (Extended Data Fig. 8j and **Table S3**)
Genes (784): ABCB10, ABCB5, ABCG1, ABCG2, ABHD16A, ABI1, ABLIM1, ACOT7, ACOXL, ACSBG1, ACSL1, ACTL8, ACTR5, ACYP2, ADAM12, ADAM22, ADAMTS18, ADAMTS2, ADM5, AGER, AGGF1, AGMO, AIMP2, AK2, AKAP6, AKR1C4, ALG12, ALG13, AMPD3, ANAPC10, ANG, ANKRD42, ANKRD44, ANO4, ANP32E, ANTXR1, APOO, ARB2A, ARHGAP10, ARHGAP18, ARHGAP24, ARHGAP31, ARHGAP32, ARHGEF7, ARK2C, ARL15, ARL6IP1, ARL6IP6, ARMC2, ARMC8, ARMC9, ASAH1, ASB14, ASCC2, ASCC3, ASIC1, ASMT, ASPH, ASRGL1, ATAD3C, ATG16L1, ATP11A, ATP13A4, ATP1B1, ATP1B3, ATP5F1C, ATP5PO, ATP6AP1, ATP6V0D1, ATP6V1E1, ATP8B4, ATPSCKMT, AUP1, B2M, BACH2, BAG2, BCAR3, BCAT1, BFSP1, BIN1, BLVRA, BLVRB, BMAL1, BMPR1A, BOD1, BPHL, BRCC3, BRD4, BRIX1, BSG, BTBD9, BTD, BTF3, BTRC, C1QBP, C1QTNF6, CA12, CABCOCO1, CACNB4, CACYBP, CADM1, CALD1, CALM1, CALM2, CALN1, CALR, CAMSAP2, CAPN2, CAPZA2, CASP10, CASP3, CASP6, CASP7, CAVIN1, CAVIN4, CBX3, CCDC107, CCDC112, CCDC12, CCDC171, CCDC34, CCDC40, CCDC43, CCDC91, CCNB1, CCNI2, CCT4, CCT6A, CD151, CD164, CD274, CD44, CD55, CD59, CD81, CD9, CDC25A, CDC25B, CDCA3, CDCA8, CDH1, CDH3, CDIN1, CDK1, CDYL, CENATAC, CENPL, CEP55, CERS6, CGA, CGNL1, CHCHD3, CHID1, CHKA, CHN2, CHRNA4, CIAPIN1, CIMIP2A, CLDN18, CLEC16A, CLINT1, CLU, CMBL, CNGB1, CNOT7, CNOT8, COA8, COL6A2, COLEC11, COLGALT1, COLQ, COMMD10, COMMD2, COPZ1, CPA4, CPNE9, CREB3L2, CREB5, CREG1, CRPPA, CRY1, CSNK1G3, CSRP1, CTNNAL1, CTSB, CTSC, CTSD, CWF19L2, CYB5R3, CYBA, CYCS, DAB2, DBF4, DCAF8, DDOST, DENND2C, DENND5A, DEPDC1, DERL1, DHFR, DHX32, DIP2A, DNAH14, DNAH2, DNAJA1, DNAJB6, DNM1L, DNM3, DOCK1, DOCK9, DPYSL5, DRC8, DSTN, DUSP10, DYSF, E2F6, EDEM2, EEF1E1, EEPD1, EFCAB11, EFHC2, EIF2S2, EIF4E, EIPR1, ELK3, ELMO1, ELOVL5, ELOVL6, ELP4, EMC7, EMP3, ENAH, EPS15, EPS15L1, ERGIC2, ERN2, ETF1, EXD3, EXOC7, EXOSC5, EYA3, F11R, FADS1, FANCC, FARP1, FARS2, FBLN1, FCAR, FDFT1, FECH, FGFR2, FHIT, FKBP5, FMNL2, FOXJ3, FSCN2, FSTL1, FUT8, FZD6, GALNT10, GALNT16, GAS7, GCDH, GCNT2, GDPD1, GFI1, GFM2, GJB2, GKAP1, GLA, GLDN, GLO1, GLRX3, GMDS, GNAS, GNPTAB, GREB1L, GRID1, GRIK2, GRIP1, GRM1, GSTA4, GSTP1, GTF2H3, GTF2IRD1, GUCY1A2, H1-2, HCCS, HCN4, HDAC8, HDAC9, HDHD3, HEMK2, HERC3, HERPUD1, HERPUD2, HES6, HHAT, HLA-C, HMBOX1, HMOX2, HNRNPA2B1, HNRNPAB, HNRNPR, HPF1, HSD17B12, HSPA6, HSPA8, HSPH1, HUS1, ICA1, IDH3A, IFI30, IFI44L, IFT43, IFT46, IFT88, IFTAP, IGFBP7, IL10RB, IL15RA, IL1RAP, IL32, IL6R, ILF2, IQCK, ITGBL1, ITIH5, ITPKB, JKAMP, KANK4, KCNAB1, KCNC3, KCNH5, KCNIP4, KCNMB2, KCNN3, KCNQ2, KDELR1, KDELR2, KDM1B, KDM6A, KIF5C, KLHL13, KLHL7, KLHL8, KNSTRN, KRT81, KTN1, LAMA2, LAMP1, LAPTM4A, LAPTM4B, LARGE1, LCLAT1, LDB3, LDHA, LDHB, LEPR, LGALS8, LGMN, LGR4, LIMA1, LIME1, LIN54, LMBR1, LMBRD2, LNPEP, LRP11, LRRC28, LRRC37A3, LRRN2, LYN, LYPD3, LZTFL1, M6PR, MAMLD1, MAP2K5, MAP4K4, MAPK1, MAPRE2, MAPT, MAST2, MATN3, MAX, MBD4, MBNL3, MBOAT2, MCM10, MCM9, MDH1, MDH2, MED19, MEMO1, METTL16, METTL3, MFSD11, MFSD2A, MFSD6, MGMT, MGST2, MGST3, MIA2, MICU1, MINPP1, MPHOSPH6, MPRIP, MRGPRF, MRPL10, MRPL22, MRPL28, MRPL3, MRPL48, MRPS11, MRPS22, MRPS23, MRPS31, MTHFD2L, MTMR4, MTPN, MTRR, MTUS2, MTX1, MUC22, MYADM, MYL12B, NAA50, NCALD, NCOA7, NCOR1, NDFIP1, NDUFA12, NDUFS3, NEBL, NEK1, NEK11, NEO1, NINJ2, NME7, NMNAT3, NOL10, NPM1, NR3C2, NR6A1, NRBF2, NRXN3, NSA2, NSMAF, NSMCE2, NTRK2, NUCKS1, NUDC, ODAD2, OLR1, OR51B5, OSBPL1A, OSCP1, OSTF1, OSTM1, OXR1, PA2G4, PAAF1, PACC1, PAK2, PARD3, PARD3B, PARP2, PATL1, PCBP2, PCDH10, PCID2, PCNP, PDE11A, PDE5A, PDE6B, PDHX, PDIA3, PDIA4, PDXDC1, PEBP1, PERP, PEX3, PHACTR2, PHKB, PHKG1, PIGG, PIGK, PIGL, PIK3AP1, PILRA, PKP4, PLA2R1, PLCB1, PLEKHA5, PLEKHG4B, PLXDC2, PMF1-BGLAP, PMP22, POGLUT2, POMT1, PPHLN1, PPIA, PPIB, PPIE, PPM1G, PPP1R12B, PPP2CA, PPP3R1, PPP4R2, PPT1, PRDM5, PRDX3, PRDX6, PRKAR1A, PRKAR1B, PRKCI, PRNP, PROCA1, PROCR, PRSS36, PRTFDC1, PSMA1, PSMA2, PSMA3, PSMA5, PSMB2, PSMB3, PSMB7, PSMC4, PSMD11, PSMD14, PSMD7, PSMD8, PSME3, PTBP3, PTCH1, PTGES3, PTK7, PTPN13, PTPN3, PTPRQ, QKI, QTMAN, RAB10, RAB11A, RAB14, RAB27A, RAB2A, RAB35, RAB3B, RAB5C, RAB7A, RAB8A, RABL2B, RAC1, RAD21, RAET1G, RAI14, RALA, RANBP9, RAP1GDS1, RAPGEF4, RBBP7, RBM18, RBM3, RBMS1, RCL1, RCN1, REEP4, RFX3, RGS12, RHBDD2, RHOBTB3, RIMS1, RIN2, RMND1, RNF181, RNF34, RPF1, RPH3AL, RPL14, RPL15, RPL24, RPL31, RPL35A, RPN2, RPS13, RPS15A, RPS24, RPS25, RPS6, RPS6KC1, RSPO3, RTN3, RTN4, RUFY3, RUVBL1, RWDD1, S100A4, SAMD5, SC5D, SCAMP3, SCAP, SCFD2, SCLT1, SDF4, SEC14L1, SEC14L2, SELENOS, SEMA3F, SENP6, SERINC3, SERPINE2, SET, SETD7, SGCB, SGO1, SH3BP5, SH3GL2, SHQ1, SIMC1, SIRAL1, SLC12A1, SLC1A2, SLC20A1, SLC25A5, SLC27A4, SLC29A3, SLC31A1, SLC35B1, SLC35F2, SLC35F3, SLC35F5, SLC37A3, SLC37A4, SLC39A14, SLC41A2, SLCO2A1, SLCO3A1, SLTM, SMAP1, SMIM29, SMOC1, SNRNP48, SNRPC, SNRPD3, SNTB1, SNX17, SNX2, SPATS2, SPECC1L, SPPL3, SRC, SRSF1, SRSF11, SRSF2, SRSF3, SRSF5, SRSF6, SSB, SSBP3, SSR1, SSR2, SSR3, SSR4, SSX2IP, ST18, ST3GAL3, STAU2, STBD1, STK24, STK32C, STMN1, STOM, STRAP, STX8, STXBP6, SUCLG2, SUFU, SUPT3H, SURF4, SYPL1, TAGLN2, TALDO1, TANGO2, TAPBP, TBC1D7, TCF12, TCF7L2, TDRD3, TEC, TEX101, TFG, TGFA, THTPA, TIAL1, TIMP1, TIMP2, TMBIM6, TMC5, TMCC3, TMED10, TMED7-TICAM2, TMEM109, TMEM117, TMEM130, TMEM143, TMEM205, TMEM267, TMEM33, TMEM43, TMEM59, TMPRSS3, TMX1, TNIK, TOM1, TOMM20, TOMM34, TOMM40, TOP6BL, TOPBP1, TOX2, TOX3, TPM2, TPM3, TPT1, TRAPPC4, TRIP13, TRPM7, TSLIG1, TSPAN3, TSPAN33, TTC8, TTYH2, TXNDC5, TZMP1, U2AF1, UBA2, UBASH3B, UBB, UBE2C, UBE2D3, UBE2T, UBE2W, UBIAD1, UCHL3, UCK2, UNC5A, USP2, USP8, VAC14, VAMP4, VAMP7, VAPA, VAV2, VDAC1, VEPH1, VMP1, VPS26A, VPS72, WASF1, WASL, WBP4, WDR33, WDR82, WDSUB1, WWP1, XRN1, YAF2, YES1, YJEFN3, YME1L1, YWHAE, YWHAQ, YWHAZ, YY1, YY1AP1, ZC3H8, ZFYVE9, ZKSCAN7, ZNF169, ZNF185, ZNF268, ZNF438
